Paper: PMC10241246
Gene lists read by software from the paper's tables and supplementary files (Rummagene). Names were converted to human gene symbols, whatever the organism studied; row order is not kept.

Column: Table1.XLS-TCGA_uniCox-Table_S1_Univariate_cox_regression_analysis_of_CMRGs
Caption: Click here for additional data file
Genes (15): OR5AR1, S100A12, LOXL3, IL1A, STEAP4, MOXD1, SNCA, LOX, COMMD1, F5, BACE1, LOXL4, F8, SNCG, CP
